Source: Rummagene, which extracts columns of genes from supplementary tables. Genes are given as human symbols even where the study used another organism, and not in the table's order.

Genes (6): CD27 CD19 CR2 CD38 CD24 PTPRC
Column: CYTO-101-131.nxml--Unnamed_0
Caption: for B‐cell multicolor panel are used in a dried format (BD Bioscience, see Table **3**)  Antibodies used for the staining of the peripheral blood and the identification of the B‐cell populationCD45CD19CD24CD27CD38CD21IgMIgGIgD

Paper: PMC9546334
